Paper: PMC4769320
Source: Rummagene, which extracts columns of genes from supplementary tables. Genes are given as human symbols even where the study used another organism, and not in the table's order.

Column: mmc2.xlsx-Sheet1-Unnamed_1
Caption: SILAC revealed 139 proteins that were at least 2-fold enriched compared with control cells (**Table S1**)  Table S1. List of CHD2-GFP-Interacting Proteins Identified by Mass Spectrometry, Related to Figure 1
Genes (162): ACIN1, APOBEC3B, APOBEC3C, ATAD2, BAZ1B, BCLAF1, BRIX1, BYSL, CAPZA1, CAPZB, CBX1, CBX3, CBX5, CFL1, CHD1, CHD2, CRKL, CSRP2, CSTB, CTPS1, CUL4A, DDB1, DDX17, DDX21, DDX5, DHRS2, DHX30, DHX9, DSP, EBNA1BP2, EEF1G, EEF2, EIF4A3, ELAVL1, ERH, ERP44, FARSB, FBL, FTSJ3, FUS, FXR1, G6PD, GAPDH, H1-0, H1-10, H2AC21, H4C1, HDAC6, HNRNPA2B1, HNRNPA3, HNRNPF, HNRNPH1, HNRNPH3, HNRNPK, HNRNPM, HNRNPU, HRNR, HSP90AB1, HSPA1A, HSPA5, HSPA8, HSPA9, IMPDH2, INCENP, KPNA3, KPNA4, KRT1, KRT10, KRT14, KRT16, KRT17, KRT2, KRT5, KRT78, KRT9, LANCL1, LTV1, MACROH2A1, MACROH2A2, MATR3, MCM3, MCM5, MYH9, NAP1L1, NAT10, NCOA5, NOB1, NOP2, NPM1, NUCLEOLIN, OPA1, PALLD, PARP1, PCMT1, PDIA6, PELP1, PES1, PFN2, PGAM5, PHB1, PHIP, PLEC, PLOD1, PNN, PNO1, PPIA, PRDX1, PRDX2, PRMT1, PTBP1, PTCD3, PUM3, PWP1, RACK1, RALY, RAN, RBM12B, RBM34, RBM8A, RBMX, RBMXL1, RCC2, RNPS1, RPF2, RPL19, RRP12, RSL1D1, SAP18, SERBP1, SLC25A6, SMARCA1, SMARCA5, SNRNP200, SNRPA1, SPEN, SRP72, SRRM2, SRSF1, SRSF10, SRSF5, SRSF7, SRSF9, SUV39H1, TEX10, THRAP3, TRA2A, TRA2B, TSR1, TUBB, TUBB3, TUBB4A, TUBB4B, TUBB6, TXN, VIM, WDR18, YBX1, YBX3, YTHDC1, YWHAQ, YWHAZ, ZNF326
